Paper: PMC7017716
Source: Rummagene, which extracts columns of genes from supplementary tables. Genes are given as human symbols even where the study used another organism, and not in the table's order.

Column: v1.xml-Table_1-Gene
Genes (18): PIMREG, SERPINF1, MBTPS2, COL1A1, PLOD2, SPARC, SERPINH1, PPIB, BMP1, IFITM5, CREB3L1, PLS3, FKBP10, TMEM38B, WNT1, SP7, CRTAP, P3H1
